Paper: PMC12738551
Source: Rummagene, which extracts columns of genes from supplementary tables. Genes are given as human symbols even where the study used another organism, and not in the table's order.

Column: 41598_2025_28080_MOESM1_ESM.docx-0-Gene
Genes (32): PRKCH GADD45A FN1 SMAD3 VAV2 PPARD SMAD2 MAPK1 CCND1 CDH11 VEGFA ERBB2 PRKCA MMP7 CDKN2D MMP2 FOSL2 SP1 TNF BAX EGF PRKCE WNT9A VEGFC LARP1 CRKL SMO BAD MAPK14 BCL2 EP300 CDH2
